Paper: PMC8112868
Source: Rummagene, which extracts columns of genes from supplementary tables. Genes are given as human symbols even where the study used another organism, and not in the table's order.

Column: elife-62915-supp2.docx-0-Channel
Caption: The raw HNSCC IMC data from 12 channels (10 markers + 2 intercalator-Ir channels; **Supplementary file 2**)  Reference panel of anti-human antibodies for the head and neck cancer (HNSCC) imaging mass cytometry experiment
Genes (8): C12orf57 C2 C3 C4A C5 C6 C7 C9
